Paper: PMC12394641
Source: Rummagene, which extracts columns of genes from supplementary tables. Genes are given as human symbols even where the study used another organism, and not in the table's order.

Column: 41419_2025_7946_MOESM1_ESM.docx-1-RT-qPCR_oligonucleotide_sequences
Genes (9): KLF4, CDKN2B, TOB1, BAIAP2, S100A10, CTSD, ACTL6A, SERPINB5, DGKA
